Paper: PMC12065871
Source: Rummagene, which extracts columns of genes from supplementary tables. Genes are given as human symbols even where the study used another organism, and not in the table's order.

Column: 41531_2025_966_MOESM2_ESM.xlsx-Supplementary_Data_2-genes
Genes (417): ABHD10, ACAP1, ACAT2, ACLY, ACOT7, ACSL1, ACSL3, ACTB, ACTR3, ADH5, ADISSP, ADNP, AKAP13, AKR1A1, AKR7A2, ALDOC, ANK2, ANXA11, ANXA6, AP2A1, AP3B1, AP3S2, APEX1, ARCN1, ARHGAP1, ARL3, ARPC1B, ASNS, ATAD1, ATAD3A, ATG5, ATIC, ATP13A1, ATP5F1C, ATP6V1A, ATP6V1G1, ATP6V1G2, ATXN2, BKGD, BLMH, BLVRA, BOLA2, BROX, BTF3, BUB3, C8orf82, CAD, CALD1, CALR, CAMK2G, CAPN2, CAPZA1, CAPZB, CBR1, CCT3, CCT4, CCT6A, CCT7, CCT8, CDC42, CDC50A, CDC5L, CDK5, CDV3, CHGA, CHLSN, CKAP4, CKMT1A, CLIC1, CLTA, CLTC, COA4, COPG1, COX5A, CPNE1, CPNE3, CREB1, CRMP1, CS, CSK, CSNK2A1, CTNNBL1, CTNND1, CTPS1, CTTN, CUL1, DAP3, DBI, DCAF7, DCPS, DCTN2, DDX17, DDX23, DDX39B, DDX3X, DDX42, DDX46, DEK, DHX15, DHX30, DHX36, DLAT, DLST, DNAJA2, DNAJB1, DNAJC7, DNM2, DPYSL2, DYNC1H1, DYNC1LI2, DYNLL1, EDC3, EEF1A1, EFTUD2, EIF2A, EIF2S2, EIF2S3, EIF3B, EIF3C, EIF3L, EIF4A1, EIF4H, EIF5A, ELOC, ELP1, EML4, EPN2, EPRS1, EPS15L1, ESD, FAM107B, FAM120A, FARSB, FASN, FECH, FHL1, FOXK1, FSCN1, FXN, G3BP2, GAPDH, GART, GDI1, GINS3, GIT2, GLA, GLO1, GLUD1, GM2A, GNB2, GNE, GNL1, GOT1, GPD1L, GPI, GSE1, GSTP1, HACL2, HADHB, HARS1, HAT1, HCFC1, HK1, HNRNPK, HNRNPR, HNRNPUL1, HNRNPUL2, HPF1, HSD17B10, HSP90AA1, HSPA12A, HSPA4, HSPA5, HSPB1, HUWE1, HYOU1, IARS2, IDH1, IDH2, IGBP1, IGF2BP3, ILF3, IMMT, IMPA1, INTS1, IPO5, ISYNA1, ITPA, IVD, JMJD6, JPT1, KHSRP, KIF2A, KLC1, KPNA2, KTN1, LAP3, LARP7, LARS1, LETM1, LIMCH1, LRPPRC, LRRC47, LSM14A, LYPLA2, LZTFL1, MACF1, MACROD1, MADD, MAP1B, MARCKS, MARK2, MCM3, MCM4, MDH2, MFAP1, MIF, MOB4, MRPL14, MRPL15, MRPL47, MRPS11, MRPS16, MRPS17, MRPS27, MRPS7, MSH6, MTCH2, MTCL3, MYG1, MYH10, MYO15B, MYO1B, NACAD, NARS1, NAXD, NAXE, NCAM1, NCAPD2, NEK9, NELFA, NHERF1, NME2, NOP16, NPEPPS, NPLOC4, NRCAM, NSF, NT5C2, NUCLEOLIN, NUDT5, NUMA1, OARD1, OGA, OTUB1, OVCA2, PA2G4, PAFAH1B3, PAICS, PAK2, PALM, PAPOLA, PCK2, PCNA, PDCD4, PDIA3, PDLIM5, PDS5A, PDXP, PFDN2, PFKP, PGD, PGLS, PGM1, PGRMC1, PIN4, PKM, PLCG1, PMPCB, PMVK, PPA2, PRCC, PRDX2, PRDX6, PREP, PRKAR2A, PRKDC, PRORP, PRPF38A, PRPF4, PRPF6, PRPF8, PSMA3, PSMA6, PSMB2, PSMC1, PSMC2, PSMD4, PSMD5, PUF60, QDPR, QPRT, RAB2A, RAD23B, RAN, RANBP1, RBBP4, RBMX, RBX1, RCC2, RDX, RNF31, RNPEP, ROCK2, RPL10, RPL11, RPL14, RPL15, RPL24, RPL28, RPL3, RPL35A, RPL4, RPL5, RPL6, RPL7A, RPS11, RPS12, RPS13, RPS16, RPS17, RPS19, RPS2, RPS20, RPS28, RPS3, RPS3A, RPS5, RPS6, RPSA, SAFB, SART1, SART3, SEC24C, SEC31A, SEPTIN11, SEPTIN7, SEPTIN9, SF3B2, SLC25A13, SLC25A22, SLC25A3, SLC25A6, SMARCA4, SMARCC2, SNAP29, SNAP91, SNRNP200, SNRNP40, SNRPA1, SPTAN1, SRC, SRRM2, SSRP1, STMN2, STRN, TALDO1, TARS1, TBCD, TCAF1, TCP1, TFB2M, THY1, TIMM13, TKFC, TLN1, TNPO1, TPM4, TPP2, TPR, TPT1, TRIM28, TRMT10C, TRMT112, TRMT61A, TTLL12, TUBA1A, TUBG1, TXNDC12, TXNRD2, UBA2, UBA3, UBA6, UBE2D2, UBE2I, UBE2M, UBE2N, UBE2T, UBE2V1, UBL4A, UFC1, UFSP2, UPF1, UROD, USP39, VARS1, VAT1, VCP, VDAC3, VGF, VPS29, XPO7, XRN2, YWHAQ, YWHAZ, ZMYM2, ZNF207

Column: 41531_2025_966_MOESM2_ESM.xlsx-Supplementary_Data_3-genes
Genes (253): ABL2, ACOT7, ACSL3, ACTB, ACTR3, AFDN, AFG3L2, AGPS, ALDOC, ANP32A, ANXA2, AP3S1, ARL3, ARL6IP4, ARMC10, ARPP19, ASAP1, ATOX1, ATP1B1, ATP5F1A, ATP5PF, ATP6V1F, B3GAT3, BANF1, BASP1, BOLA2, CALU, CANX, CBR1, CCAR2, CCT4, CFDP1, CFL1, CHGA, CHLSN, CISD2, CNP, CNPY2, CNTN1, COA4, COX6B1, CPT1A, CRK, CRYZ, CS, CSTF2, CTPS1, CTTN, CYC1, CYCS, CYRIB, DBH, DCTN2, DDAH1, DDX21, DDX24, DEK, DLST, DNAJA2, DNAJB1, DNAJC11, DPYSL2, DPYSL4, ECHS1, EEF2, EIF3G, EIF5A, ELOC, EMD, EXOC4, FABP5, FARP1, FBXO7, FDPS, FIS1, FKBP3, FLOT1, FTH1, GAP43, GLO1, GNAI2, GNL1, GOT2, GSR, HINT1, HMGB2, HNRNPA1, HNRNPA2B1, HNRNPA3, HNRNPK, HNRNPR, HPCAL1, HPRT1, HSDL2, HSPA4, HSPA5, HSPA8, HSPA9, HSPD1, HUWE1, HYOU1, IDH2, IGF2R, IK, IMMT, IMPDH2, KHDRBS1, KHSRP, KIF5B, KTN1, LAMB1, LAP3, LETM1, LYN, LZIC, MADD, MANF, MAP1B, MARCKS, MCM4, MDH1, MDH2, MRPL12, MSH6, MYH10, NCAM1, NCAPD2, NDUFA5, NDUFAF2, NDUFS4, NDUFV1, NPM1, NRCAM, NUCLEOLIN, NUTF2, OTUB1, PA2G4, PABPC1, PAFAH1B3, PDCD4, PDIA3, PDIA4, PDXP, PGAM1, PGD, PGLS, PHB2, PHYHIPL, PIN1, PITPNB, PKM, POLR3D, PPIA, PPP2CA, PPT1, PRDX1, PRKAR2B, PRKCD, PRMT5, PRORP, PRRC2A, PSMA1, PSMB1, PSMC6, PSMD2, PSMD7, QDPR, QTRT2, RAB21, RAB2A, RAD50, RARS1, RBM8A, RBMX, RBP1, RFTN1, RPL13A, RPL14, RPL23A, RPL28, RPL32, RPL35A, RPL36, RPL38, RPL4, RPL5, RPL7A, RPL8, RPLP0, RPLP2, RPS17, RPS19, RPS2, RPS21, RPS23, RPS26, RPS5, SCARB2, SEC16A, SEPTIN7, SEPTIN9, SERBP1, SEZ6L, SF3A1, SLC25A13, SMARCE1, SNRPB, SOD1, SPCS2, SRRM1, SRSF1, SRSF7, SRSF9, SSB, STIP1, STMN1, STOML2, STX12, STX1A, SUMO1, TCEAL4, TECR, TES, TIMM44, TLN1, TMOD1, TOMM70, TP53BP1, TPM3, TPM4, TPP2, TPRKB, TSLIG3B, TUBA1A, TUBB4B, TUFM, TXN, TXNDC5, UBE2I, UBE2N, UBQLN2, UCHL1, USP5, VAPA, VAT1, VCP, VGF, XRN2, YARS1, YBX1, YME1L1, YWHAB, ZPR1

Column: 41531_2025_966_MOESM2_ESM.xlsx-Supplementary_Data_4-genes
Genes (23): ACAT1, ACAT2, ACTB, ATP5F1B, C12orf57, CNDP2, GAPDH, LETM1, LRRC47, MDH1, NPLOC4, OGA, PDIA3, PRDX1, PRDX5, SET, SNRPF, TUBB4B, UBE2I, UBLCP1, UBQLN4, USP14, YWHAG

Column: 41531_2025_966_MOESM2_ESM.xlsx-Supplementary_Data_5-genes
Genes (18): ARHGDIA, ATAD1, ATIC, BOLA2, BZW1, CCT7, EIF2B3, HSPD1, LAP3, MAP4, PFAS, PRDX1, RBBP4, RPL4, RTL1, SFPQ, TUBA1A, UCHL1
